Paper: PMC9297641 (part 28 of 92)
Source: Rummagene, which extracts columns of genes from supplementary tables. Genes are given as human symbols even where the study used another organism, and not in the table's order.

Column: 12920_2022_1306_MOESM3_ESM.xlsx-GO_gene_sets_used_in_the_GSEA-Unnamed_70
Caption: Additional file 3. GO and KEGG gene sets used in the GSEA
Genes (1815): SLC43A1, C3, GYG1, GNB1, TMEM14A, TNF, SMAD5, RAB9A, PRPF8, VCP, WNT11, RPA3, SOX4, ZBTB7A, FZD2, RBL2, ETFA, BAG4, HLA-DRA, PPARA, TNFRSF13C, NAPG, ADRA1A, LMO4, TFAP2A, CA2, NBL1, ALG11, DOK1, ZFP36L2, CTTN, SKIC2, PSMB2, AQP3, TRPM2, CHRNA10, PEX26, PHEX, DGUOK, SLC37A2, ACTB, SKIC8, SMARCA2, PRMT7, TMEM63A, ERCC1, SDHA, GNAT1, HPRT1, GPR21, GAS6, RPS9, LEPR, CAPN1, ADRB3, AKT1, C1GALT1C1, LIX1, SASH1, FZD9, ITGB1, MLX, AAAS, LPIN1, NDN, HCCS, CDKN1B, MAGEL2, PEX13, ANG, CHRNE, ESR1, MAP2K2, NEB, CD28, ATF4, SLC5A6, DBN1, ABL1, BAX, PDGFRB, HSPA1A, CEP290, BDNF, SEMG1, RAB23, WDR35, IRF1, CD3E, GFPT1, DCTN1, CD2, GTF2H2, ARHGEF18, BACE1, SLC9A2, PECR, COG7, ZC3H14, SEMA5A, CDKL5, PTK2B, MKKS, B3GAT3, ACTN4, PFKFB4, OR1J2, BRD7, TRRAP, PSMA6, MAZ, TGFBR3, NUDT1, MAFB, KIF5B, NR0B1, BMF, RBMX, SGSH, RAB21, RNASET2, FLT3, MYLK, OXA1L, NKX1-1, RPH3A, TRIM68, STAG1, PSMC2, EHD3, PTPRC, CRYGA, CACNG5, THOC5, SIRT2, CHRM3, FGF19, PTGDS, RHOA, MAF, SIDT1, PDGFB, SDHB, RPL7A, ESR2, MYC, PHOSPHO2, GTF2H5, GALT, PDGFD, PIM1, USP1, FBLN5, ING2, DNMT3A, RNF167, SLC40A1, IRGM, TNRC6B, KATNB1, TFIP11, SCG5, MYL5, ERCC8, ASF1A, CSPP1, UBQLN4, NCAPG2, NUP214, NUP62, VAC14, CYB5R3, RPS5, RAD51, SLC8A1, PLCD1, LCK, HYLS1, RFT1, VAMP8, TGFBR2, GALC, HMGCR, TCF4, POLR1C, ITPR1, PPM1E, MITF, CDH23, MUSK, HAT1, PSMA3, SLC16A2, NOS3, DEGS1, BAD, SORD, MYO1G, NOX3, MCTP2, FBXO7, DALRD3, FOXP3, SLC45A4, SLC6A15, OGDH, PUM1, CPNE5, VAMP1, RAD51C, RPS19, EIF5, LRP5, KYNU, GPS2, SYDE2, CAV2, FCGR2B, ACTG1, EDNRB, EFEMP2, SMAD3, EXT2, GAMT, GMPPB, CDC14A, OTUD6B, KLRC2, RASGRP1, JAK2, XRN2, GATA2, CALR, PSMD1, GMPPA, PLEKHO1, BUB1, KRT17, MAP2K5, UPF3B, NUP205, NCDN, RREB1, APOBEC3C, ALDH6A1, TBX21, LETM1, KCNK17, PRDM15, SETX, NEK2, ACADVL, ALDH3A2, RAF1, TGFBR1, IRAK1, CLCN4, GAS2L3, MTHFD1, CLN8, FOXF1, DST, NAGLU, GPAM, PPP2R5B, PHF1, HDAC2, TCN2, TMEM106B, PSMB1, RPS13, FOXC1, HINT1, SCN1B, PRKCI, EGF, ACAT2, LCP1, MCCC2, SPINK6, ATP7A, MYD88, CNDP2, CLPB, LAMA2, MYOG, SETDB2, ELMOD2, TSEN34, RTN4R, VASP, LRP1, JAG2, PHF6, PINX1, SMC3, DENND4C, GLI3, IRAK4, PSMA1, IGF1R, VWF, MGST1, UBE2I, GABRB3, GOLGB1, LGALS3, SCYL2, FETUB, FOXE1, NCK1, MAPK7, HESX1, RAC2, TNFRSF1B, CUL5, KCNK12, ITM2B, GP6, NRBP2, TAPBP, ENG, CACNG4, MYH7, EVX1, KCNJ8, GATA4, EMP2, RAB20, MDH1, MTRF1, MAP3K7, ELOVL1, CALM2, SESN2, SLMAP, PYCARD, HSPD1, HELLS, ATP6V1B2, ATP2A1, UBE2T, MAP2, TUFT1, POLA1, DLG4, ALDH1B1, XYLT2, ARL13B, NR2F2, TERT, PAQR7, YTHDF3, NDST2, PAN3, TBC1D10C, IL7, SDHC, NRN1, PSEN1, SLC22A16, NSUN4, DGCR8, DCLRE1C, ELOVL2, STAT5B, TMPO, TNFRSF13B, IL27RA, KIF2B, EXOC7, CTCF, HLA-DRB3, PIK3CA, FRMD4A, TMEM70, RPL4, ERN1, ITGAV, SPINT1, DPM3, ZDHHC1, PURA, POU3F4, CDT1, ERCC3, FBXO6, PDPK1, TMEM100, OPA1, EN1, EIF2AK3, DTYMK, FECH, ALK, PRKAR1A, TNFRSF1A, SEC24D, INTS6, NLGN4X, CCDC8, KCNK4, TRAPPC2, SEC61A1, IFT172, SOX10, MTHFS, CCND3, JUP, NDEL1, PPARG, UCN, CA13, RAE1, RAB18, AIRE, RHOB, B3GALT1, FER, BTG2, LAS1L, IFNA14, ECHDC1, PPP1R10, ZNF205, SLC28A3, GK, DTNA, AQR, FZD3, CDC23, LEMD3, SERPINE1, LIMK1, PRDM8, SMPD3, CPLX1, ERCC6, GAS7, SIRT4, HCK, SSH2, FXN, SLC45A3, SLC1A7, CLCNKB, SLC39A14, GPRC5B, SH2B1, ADORA3, KIT, GOLGA2, TRIAP1, OR1C1, FBN1, SERPINE2, MLH3, PPAN, CCR2, NFKB2, RNF6, RPL7, CTDP1, ANKRD6, PLA2G6, RAB3A, RELA, RPL5, SLC6A11, PROK2, FANCE, HOXB6, BMP5, TIMM9, BAK1, FARS2, NRBP1, ERCC5, ABCC6, TBX22, SLC2A1, CHMP4B, KLHL12, NUP93, FGA, PIK3R2, CHD2, CXCL10, SYNE1, IFT80, SETDB1, SPAG1, ATP2A2, GPC6, MMP15, YME1L1, NRAS, TARDBP, PCK2, RFC2, AHR, LRRC8A, ENPP3, F9, PFKFB2, SPHK1, ACSL4, NF1, DDIT4, HDAC4, MRPL16, IFI16, UBQLN2, HERC1, LBR, NCAM1, CYP2D6, HIP1R, HSFY1, MAP2K1, SEC24C, ELOVL6, MCOLN2, PRPF3, LAG3, KCNG1, LEP, TRIM32, DUS1L, PLK3, SRC, SRR, IL21, CDC42, GAD2, GNGT1, COX10, NDUFS8, LATS1, NMNAT1, PIGY, AQP1, ALPL, EDN1, TICAM1, MYO10, CDC73, IDUA, DOCK9, HSD3B7, TPCN2, GRIA3, TFDP2, ERCC4, GBP1, LGMN, DCLRE1B, GSTP1, PHKA2, NRP1, PSAP, MMP14, SLC26A2, MAPKAPK2, YTHDF2, FCER1G, TNFAIP3, RELB, KREMEN2, NDST1, RNF185, NDUFB3, IL6, ZNF304, ATP2B1, RPA2, TAF15, TTK, HAVCR2, EEF2K, PBK, TYW2, SERPINB8, CPNE7, LZTS2, DVL1, MRPS11, MTM1, NCF2, WNT10B, KIF13B, ADAT1, TRAF2, ATP11C, TFR2, RBPJ, PRKACA, INVS, MKI67, CDC20, RFWD3, PSMB7, GLDC, RPP21, NEK1, SMARCD1, GSTM2, NLRP3, SH3GL2, CFB, TFG, AIP, MAPK11, RBBP8, ARC, UQCRB, TBP, MAPT, GSK3B, LPA, COL2A1, SKI, PDGFRA, MORC3, HLA-E, NR1H2, SCARB2, SIL1, GGT1, SMPD1, TTC12, STAT3, NRIP1, NBN, BSND, MORC2, DPPA4, KIR2DL4, NDUFS2, RNF34, EPHB2, AMOT, GATA1, ROCK1, ARNT, RFC3, MED12, GLB1, ABHD5, GPT2, CHM, BST1, NAGA, MBIP, IL18R1, MRPL32, MRPL23, ANK3, IL5, PTPN2, OR5L2, CD1D, CACNA2D3, RP1L1, CYP2E1, SLC35A2, AS3MT, TULP3, MRAP, PRKCZ, TPP1, MYBPC3, JAK1, GSN, EXT1, ITGA7, TMOD3, DHRSX, FZD5, KNDC1, PCSK9, SCN3A, SCRIB, IL7R, NPTN, P2RY11, ERBB2, KIF27, SNAP29, INSR, BIRC6, NGLY1, SDC2, PEX11G, ARHGEF7, GMNN, XRCC6, SLC4A5, SP100, FBN2, CAPZB, VDR, RASIP1, PHYHIP, IL1RAP, TFRC, AXIN1, INPPL1, CDH2, EIF4EBP2, MCPH1, EVI2B, THOC2, MSH2, KDR, SHMT2, LOXL3, PLAA, PKIA, OGT, PGAP1, POU2AF1, MAL, YBX1, PLA2G2D, SLC2A5, MME, MTRR, KIF7, SLAMF7, SLC25A5, RSPO3, EZH2, ACAD9, STAT5A, SCN4B, ACACB, SUCLG2, FTO, TAL1, SMAD6, HMGB1, BLM, CYFIP2, NLRP1, INPP5E, GFRA2, PUS3, ATP6V1B1, ATP8B2, RPL18, CAPN5, DNM2, SOS1, GBA2, HDAC3, SPAG4, BANK1, LTC4S, KEAP1, DBF4B, GATA3, DNAJA1, ABHD12, SMARCA4, GRN, PTCD2, SPATA13, PGK1, PTPN11, PPP2R1A, ITPR2, ZSWIM6, GCLC, EEF2, ARSB, PPARD, NUMB, TGM1, GPR15LG, ENO2, BRAF, MYL2, SMARCB1, NDUFB10, NOTCH2, ATP1A3, SLC11A1, BCAS3, CDC37L1, SLC8A2, IL4R, POLR2I, DMPK, ASAH1, DNAH10, KRTAP10-5, IFNW1, ARG1, FOXK1, TDP1, AP2B1, HAP1, BAP1, BRI3, RFC1, TNFSF15, PIK3R5, STIM1, C5AR1, EHMT1, GANAB, GPR18, GLRX2, GCKR, ARX, GAB2, HS6ST1, WDR48, ISG15, FAT4, SPC24, HSPB2, HLA-DMA, BTG1, ICOS, GALNT9, TLR2, KIF1B, CLIP1, PNPLA4, ANTXR1, CAT, RPS4X, IL10, AIPL1, AQP9, NUP88, AKT2, RYR1, HERC2, ANXA6, EIF2AK2, COL13A1, ELOF1, TNNT3, GPC1, POLR1A, EGR2, FOXJ1, SI, CROT, ELAVL1, MSH3, TKT, IQSEC2, P2RY10, GSK3A, ZNF354A, MMP8, MAPK8IP3, SFRP1, NOTCH1, ANGPT2, MYOD1, FUT7, SYCP3, ATIC, IGBP1, CCNE1, TMLHE, CPT2, COL1A1, PHOSPHO1, ARRB1, SLC22A4, GAL, CHEK2, MAPK1, SUV39H2, CYLD, WDR73, JUNB, POLR3B, HAAO, UBE2A, GHRL, ALOX12, PSMB4, SUMO1, ECT2, IFT52, SUPT6H, SLPI, POLE3, MAB21L1, ITGA4, MTAP, NEUROD2, TAT, COG1, TSC2, GSTT1, USP9X, STRN, IL4, SLC7A1, KLF10, DDX11, POP5, MYF5, SRP72, AP1S2, SLCO4A1, RARA, TRAT1, CAPN2, KRT6C, CBR4, DYNC2H1, KPNA6, BMAL1, FGF1, TMCO1, FRAS1, ATP6V1D, PLCB1, CCL7, NIPBL, ECE1, ARRB2, KIF3B, EPHA4, PIK3C2B, COLQ, NUP98, SNX14, KALRN, CYP26C1, SCAMP1, ZNFX1, DYNC1H1, MEFV, ACVR1, CFH, FCGR1A, CAB39, GNAO1, DISC1, HHIP, IGF1, RAB14, ETFDH, PCCB, DHX37, VPS35, ACTN2, REEP3, HSPG2, TGFA, PLCE1, POLR2D, RAD17, MRPL9, NDE1, LYN, CCBE1, RPS7, GDPD5, CDKN1C, CXCL6, APOBEC3F, RPL29, PRF1, AP1G1, SCD, GREM1, WDR26, CRYBA2, BCL2L13, CHAT, PKD1, NARS2, RPL11, CHST1, PTGER2, MAOB, PMS2, MYH6, SLC3A2, USP8, NUPR1, TBL2, CORO1C, LMX1B, TBX20, TIMP1, ASGR1, CNOT7, SCYL3, DNAI2, TRIP13, EFNA1, SKAP1, PLOD3, AUTS2, CYP26B1, CARD8, E2F1, STX11, SCARB1, TGM3, PRKAA1, KRT18, SIRT1, TBXA2R, ARSA, SH3TC2, LHX1, TNKS2, COL6A3, MASP1, CALM1, VPS13C, LEF1, CCL21, CLEC4E, ELK1, PRKCD, OSM, SS18L1, MR1, SYNE2, RPL22, ALMS1, ANXA2, MRPS12, PCSK4, ICMT, C4A, USH1G, CCL2, XPNPEP3, E2F4, PKD2, GNAT2, ARSG, NCSTN, ADAMTSL2, GFM1, CNOT2, USP49, PTGS2, FHL2, CLN6, TRPS1, DMXL2, SPRED1, LDLR, HLCS, IRF6, SLC9A4, DEDD, WDR54, CDADC1, BBS7, PHC1, TNFSF4, PTS, ODF2, IL12RB2, KCNS1, EXOSC4, WDR19, GFM2, USP30, ALOX5, BAG3, LRRCC1, TBPL1, WT1, POLR2F, NPFF, GHSR, MDK, RBM20, PEX19, CCND1, GSS, ATRX, SEMA4C, CSNK2B, FARP2, LIG4, ATP1B2, FABP4, FKBP1B, KCNK9, SLC1A2, MEN1, NNT, NOG, DNM1L, FNDC4, MUS81, ASPH, DIO3, TBCD, SLC12A2, HERPUD1, DYRK1A, CTSC, RPS15A, GPS1, RPL26, XRCC1, LRP6, PENK, OSGEP, SMOC1, MYOCD, TGDS, CTNNB1, PAX8, EMD, GPC3, ARID3A, CCNT1, HIPK2, POMT1, PSMD9, CTSO, DRD3, TOMM7, NPAT, HPX, FOXE3, DPY19L3, ACHE, CTSK, DDC, AHI1, CTNNA2, ADNP, PER2, B4GALT2, GAS1, NUP37, YES1, NRGN, FANCC, BCL6, RUFY1, CD36, TIMM22, PSMB9, APLN, TSC22D2, KCNQ3, HCN1, HADHB, PICALM, SLC6A20, TSPO, TMEM67, LARP7, CKAP5, FAM50A, PTPRN, HPN, ENPP1, DHX16, PANX1, CLCN2, WNT7A, DLL1, APOC2, DCPS, CAMTA1, BRCA1, FUCA1, CD74, GNAQ, KRT16, GRIN2A, SHOC2, SUV39H1, TBX3, JAK3, SERPING1, GTF2H3, ATG5, SLC12A6, LMOD1, DNTT, PF4V1, SMO, PLSCR1, SETBP1, PGAM2, HDAC8, ANAPC1, LAMP1, SLC9A1, NKX3-1, ACE2, LYZ, SNRPN, EPB41L3, LIF, CACYBP, AAK1, MARS2, PECAM1, RAB1A, DMAP1, PSMD7, IL2RA, TRPV4, DLG2, HLA-DRB1, RNGTT, TUBB3, EP300, GBA1, PTPN12, YWHAG, AIFM1, KLRK1, ECHS1, CYP4F3, BAIAP3, CRTAM, CUL2, TBC1D9, TBL1XR1, POLR1B, TUBB, PIGT, IL1B, SLC2A8, HTR2A, OPRM1, PREPL, FES, PAX2, EEF1G, MAPKBP1, CYP1A1, AK1, SLC9A7, GABRD, EOMES, MOGAT2, STX16, SATB2, SRRM2, LMBR1, DEFA3, CASP10, MLH1, HSF1, CHD7, ALG14, GNB2, PSMA7, PIP5K1B, KIF23, PDE4B, ENTPD7, SLC17A5, LRIG1, CLCNKA, XRCC2, PLCG1, KIF25, DYNC1LI1, SPATA7, SMARCAD1, EGFR, PRDX1, UBE3A, TBL1X, PRDM14, LY96, PRNP, GRPEL1, BLOC1S1, ANKRD17, GP1BB, SOCS3, ACSS1, ABLIM3, CHD4, APC, CUL4A, MAG, CYBB, PPP1R14D, BMP7, CD2AP, SPHK2, SLC7A7, PICK1, TP53INP1, SQSTM1, BLK, SPRY4, SMARCC2, CHRNG, CD33, LDB1, WBP11, RHOQ, RBM15, METTL4, CAV3, RETN, NPM1, PRDM5, ESRRG, AGRN, DUSP6, CSTB, MBTPS2, MX2, CEBPA, MDFIC, BCS1L, CAPNS2, ARMCX3, SMAD2, ZNF675, RAB8B, PDIA3, DES, GRIK2, SDHD, AACS, WFS1, ABCB4, GNAS, PLCL1, SFTPB, RBX1, GLG1, PCYT1A, IFIH1, SPTB, OAS3, CDH22, TLR9, SPI1, FFAR3, APP, C12orf57, SGCA, STOML2, FMO5, TREX1, SMS, PMVK, SUPT7L, SOX18, SMARCD3, TGFB1, SRGAP2, DRD5, CPVL, SMARCE1, IDH2, SNAP25, PRKDC, MAP2K6, DYRK2, DKC1, PSMD4, YY1, SLC8A3, HYAL2, FKBP10, STAC2, FGF18, OXTR, F5, MAP3K9, SWAP70, KIFC2, TLN2, COL11A1, PABPN1, AFF2, KLF4, CIB2, PPP3CA, LRRC56, OCRL, MYO5A, RPL37, CYP3A5, SNCA, EIF2AK4, NUP160, LBP, COMMD7, INHBB, FXYD7, DAAM2, ZFP36L1, TNFSF12, ALAD, KIFC1, ANXA4, PEX3, SPINK9, NDUFA1, PIK3R4, KCNJ5, SIX4, VAMP2, FANCA, FUS, NOS1, MMRN1, SCN9A, PLXNA3, TNPO3, RAB38, BAZ1B, P2RX3, FOLR1, SPRY2, TPCN1, FANCL, ERCC2, RUSC2, MEOX1, PIK3CD, IRF5, TPR, PTN, RGS2, GPC5, TPM2, WWOX, BBS4, STAT2, UBE2U, SMYD3, POLG, MPL, MRAS, PTPN9, CCT3, CHST11, BFAR, RIPK2, PSMC3, PDE8B, FANCD2, VPS13A, NCBP2, AEBP1, NLGN2, NFASC, MUC15, NDUFB8, COL6A2, COG6, KCTD5, P2RX2, CD40, MMP2, MALT1, SYK, SIM1, MAPK3, IMPG2, DRC4, HRAS, PPM1K, CFTR, VAX2, CLASP1, PTCH2, DRD4, PRM3, UBAP1, STXBP1, JPH2, DICER1, RAPGEF1, COBL, DNM3, IGFBP4, TLR4, CCM2, BIK, CYP27B1, SNW1, PPP1R9A, EPS15L1, NAGS, OR10J1, CD22, VPS11, B4GALT3, MAN1B1, ZWILCH, PBX1, OXSR1, RPS2, RLBP1, RPS29, HSPB1, EPHB3, FBXO43, LIPT1, RNMT, IKZF3, COL1A2, ZNF513, POMGNT1, MEF2C, BCL9L, RTTN, CBL, TRAF3IP2, ACP5, NDUFA9, OR8B12, DVL3, RAB11A, LALBA, MARK1, SHH, NLGN1, MBP, PRKCSH, ANXA1, WRN, SLC38A6, RDX, DYRK3, WNT7B, PPP3R1, ODC1, TRAM2, FBXO5, KRTAP19-7, ACOT11, CDK5RAP2, CREBBP, HK2, EIF4G2, CXCL11, DNASE1L3, C1orf115, TAP2, GNE, SP1, NDUFS5, PYCR2, TSC1, FOS, TRIB3, E2F3, CDK5R2, LYL1, GLRA1, PHACTR1, GCG, P2RX7, WASL, EPS8L1, ECEL1, HEXB, MTNR1B, ARHGAP4, PAK3, DAPK3, GPR143, SIAH1, OR10H3, TRAPPC4, ASXL1, CBLB, DHCR7, NFE2L2, C1R, POMT2, DISP2, PINK1, BCL11B, SIN3A, SMAD4, HCFC1, MS4A1, MCOLN1, TMEM126B, TRPV6, EPHA3, IRF2, IL12A, PIGO, SLC25A22, FLNA, MDM2, RALA, SPTBN4, GAL3ST2, PRKCH, STOM, MEGF8, ARFGAP3, HK3, RAD54B, PAX7, MAN2B1, KCNN2, TOX, PON2, ERAL1, RNASEL, PABPC1, TXK, MFN2, MGMT, TINF2, GTF2F2, PIK3C3, DNAH1, CAV1, ALDOB, ITGA1, P2RY6, RPS28, CBFA2T2, CASP7, BMPR1A, BCAT2, FGF5, CORO1B, TAOK1, HTRA1, NR3C1, NPR1, SLC13A1, CNOT3, IL33R, HIF1A, NEFH, CIITA, TCF3, TNFSF14, NDP, HLA-DQB2, RGMA, PPHLN1, UMOD, CLIC3, VPS41, BCL2, NR1H4, SCNN1A, SCO2, HUWE1, SET, DNMT1, B2M, MKS1, SMARCAL1, STX12, GRB2, SLC18A1, PITX2, KRAS, USP27X, KCNH2, ADAM17, ELN, WDR77, PTPN23, CDH1, MARK4, CAPN3, SLC4A8, EIF2B2, DNAAF11, TTN, SLC6A8, FOXI1, ZIC2, GALNT2, WDR1, TERF2IP, NCF1, P2RY1, ATN1, MECP2, GSTM1, PEX16, LGALS9, SRI, MYH3, SCNN1B, SNIP1, FOXRED1, BCAN, POPDC2, BNIP3L, RBM8A, BMP2, RYR2, TBX6, TWIST2, BGN, GLRX5, ESPL1, PDHB, ASRGL1, STAC, RANBP6, CACNA1D, PSMA4, NOLC1, TBCE, SENP2, HMGA2, DEAF1, TRAF6, GDNF, PMM2, RUNX1, PGM1, TRPV2, TP53, CHST3, ACTG2, PNPT1, RORC, RIN2, HCLS1, TTLL12, HSPA1B, ABCC9, FLCN, PPP3CC, DMD, SORL1, POLG2, RPS6, F12, FKBP8, PRKCA, WDR36, ETS1, LTBP1, LIPA, PRMT1, RDH8, MCM7, TREM2, VPS37C, LSS, CDC16, MAP1B, PHACTR4, HOXA9, PIGN, BACH1, PORCN, LIN7A, CACNB3, IFNG, PDZD11, SUPT5H, SH3GL1, TACR3, HHEX, WNK1, AVPR1A, PLK1, RNF126, RAD1, VEGFA, DCC, TBK1, CAMTA2, AKT1S1, CHN1, SPTA1, EPM2AIP1, AURKA, SRP54, DCHS1, GORASP1, PSMC3IP, PTEN, PHPT1, RFPL1, PSME2, SLCO1B1, CCDC47, DDX3X, FCN1, CXCL12, COL5A1, EBP, ADAR, NEDD4L, UNC13A, AHSG, KCNQ1, SMCP

Column: 12920_2022_1306_MOESM3_ESM.xlsx-GO_gene_sets_used_in_the_GSEA-Unnamed_71
Caption: Additional file 3. GO and KEGG gene sets used in the GSEA
Genes (1765): ABCA4, RARA, ATP6V0A2, PTDSS1, FGR, BRD1, TMPRSS4, COL7A1, GTPBP4, ZDHHC8, RAB11A, ZFP36L1, AKT2, PER2, KLRC2, RAB26, POMT1, KMO, RAB12, SH2B1, GOLPH3, RAD9A, CLASP2, BCL3, PKHD1, KIT, PLA2G7, EWSR1, KCNIP3, PKD2L1, PRPS1, CCDC66, ZNF408, CTLA4, PCDH17, TRPV1, SLC12A5, ARSA, MCM3AP, NASP, BMAL1, SLC30A7, FBXL15, PICALM, RPS29, CTSK, CDC27, GAS1, DNAJB2, POR, SOAT2, GNB1, PRMT6, KCNQ1, YWHAG, ANK1, SLC25A20, CTSH, S100A4, TRIM32, NFKB2, PIAS4, EGF, GSTP1, MAPT, PDGFRA, PIGZ, OR1A2, CXCL16, MARK2, SETBP1, GPR20, POLR1E, ADA, LDLRAP1, LAMB2, STXBP4, EFHC2, AURKB, TMEM39B, DBI, DNMT3A, P2RX4, AGER, PSMB2, RPL8, AURKAIP1, CACNG1, LAMP3, EXT1, NANOS2, PHF13, CRTAM, TLX2, IARS2, SIX3, RSL1D1, MMP2, GNE, ANAPC1, NLRP3, PALLD, MC1R, BRAF, SMAD7, ECHDC1, COG6, GRHL1, PON2, OGFOD1, ATF3, CCL8, B3GAT3, IL7R, SREBF1, DCHS1, CASP2, DHCR7, PIK3R1, CHD7, MARS2, CSF1R, CAPN7, ABL1, DSEL, GUSB, SERPINB9, YY1, LZTR1, FLRT2, COL18A1, NEB, DYNC1I2, CLCNKB, NGLY1, BOK, P2RY1, SPG21, COL4A4, MX1, HSP90B1, JMJD1C, LATS2, NOTCH2, NPPC, MYF6, HLA-DRB1, PPP2R5C, SAMD4B, HSPA1A, PAX2, FANCE, POLR1A, SEH1L, FOSB, DIP2A, FLNA, RIN2, PSMB10, PSMB3, GDF5, DMRTA2, IRS2, NFKB1, ABCG1, MAPK1, RAD51C, PA2G4, TRIM62, INPP5B, ITPR3, TRRAP, HSPD1, STAT2, LAPTM5, ATP2B1, HSP90AA1, ALOXE3, C9orf78, POLE, NLRP1, SUPV3L1, DEFB124, ADAM15, CDADC1, SCNN1A, PEX12, CNTNAP2, VAMP1, LMAN1L, GBP1, TRMU, GPAA1, P2RY6, TNFAIP1, WNT16, ECT2, GRN, RGS4, FABP4, ALDOA, POFUT2, IFIT5, HSPG2, GCNT2, LEMD3, PTK2, GPR27, PSMB9, NOTCH1, NXN, DNMT1, ATM, LMBR1L, TFDP3, DPP4, RPL31, CTNNB1, TRAF7, SLC24A3, ADAR, PIK3R3, KIF13B, FIP1L1, MAP3K1, ATP10A, KRTAP10-8, ECM1, PTPN2, CRELD1, FBXO4, PYCARD, CALCA, TXN2, CEP72, PPP1R15B, NADK, ABCD4, ENO1, STX12, ASL, BECN1, ISCU, GP1BB, CALM2, GPS2, RFWD3, FZD5, POF1B, NHERF1, CYP27B1, CDC7, P4HB, MITF, ENG, AIFM1, FMO5, FXYD6, TERF2IP, ZC3H8, CHRAC1, EEF2, SHOC2, TDP1, ELP4, FOXP3, ABCD1, TOP3A, BRD7, MTFMT, FLCN, AIF1, DDX59, FRMD4A, TRPM4, WNT10B, ALG11, TBX22, SYP, POLG, CASP10, KCNJ2, DNAJC7, BCL10, PLEK2, LARP1, YIPF6, TCF23, PRLR, INS, RAB11FIP3, SLC9A7, PRPF19, HDAC11, ENTPD1, NAGLU, MYL5, NEFH, PTK2B, E2F4, WDR73, TRIP4, ING2, CD38, PPP1R9A, DCN, ENPP1, STARD5, IGHMBP2, LINS1, SMAD6, NPTN, SNX14, GNB3, RNF13, SELL, FANCG, IFT54, FFAR3, TMEM70, TUBB, MCOLN1, ZBTB1, TNFRSF14, SORT1, SGK3, MSX2, PERP, RPL11, CYP4F12, NGFR, OAT, VIPR1, ATG5, BAG3, RPL5, AFF3, SMPD1, CLDN6, DPF2, PSMB1, MDM2, F7, MDM4, ATAD3A, DBNL, SLC13A1, EP300, PIGL, SNX13, DNAJB12, SLC12A9, CBL, TNFAIP3, CD3E, FKBP14, EDA, HAP1, DDX5, TBCD, MLH3, NDUFB10, PLXNB2, MAP2K2, BCORL1, MYLK, RPS6, ST14, SDHB, MSH2, UBQLN1, RCC2, DHX36, FUS, SLC28A1, IL2RB, ZNFX1, HK1, MED25, STAT5A, FRMPD4, SMARCA2, RPS14, CYP2U1, TUBB2B, PIM3, SEMA7A, GRIN2B, PIM1, BST1, TMEM107, MBTPS2, EAF1, ARF1, RHBDD3, DRD3, MICAL1, LCAT, TPCN2, CLN6, DVL2, DLG4, NPHP1, LEP, OXSR1, SLC9D1, SLC26A2, ARL13B, PLCB4, NF2, MIXL1, CDK5, RPS3, MYH11, SYCE1, LEPROT, INSR, KLRD1, RUFY3, NAIP, NME1, PPP2R3C, EIF1AX, SKIC2, PISD, EBP, SOCS2, IL13RA1, EGLN1, SULT1E1, ALG1, FLI1, MAP1LC3A, PDIA3, CDC14C, LIPA, SMOC1, KNTC1, CLEC9A, MNDA, RELA, MECP2, ALKBH5, CD4, CREG1, UBQLN2, KCTD9, CD74, EBF3, MYL4, ZNF148, VPS4A, FBXO31, HABP4, SLC39A10, ESR1, ACADVL, DNAJC5, HRAS, RILP, SYT7, PSMD2, UCHL1, INPP5F, TRIM34, LRP12, AMMECR1, UQCRC1, STXBP1, CHMP2B, FTSJ1, IQSEC2, CEP290, POMC, WDR26, PTCH2, F13A1, PLA2G12A, ATP13A2, UCK1, CDC5L, CCL25, CSK, CD209, BMPR1A, PPIB, PAK1, ACTB, MDK, DOCK8, HYCC1, PTPRN2, BUB1, ERBB3, SNAP25, EED, NDUFAF1, IL1B, TSEN54, HPGD, RPS9, ATP6V1G1, SLC8A1, REN, FLOT2, MRPL17, MAS1, ARG1, BFSP2, BCL6, PGM1, FNBP1L, APAF1, GUCY1A2, KLC2, USP9X, KIF6, PLA2G6, PGM5, CHFR, C9orf72, KRTAP20-2, UNC119, GNAS, CYP2E1, MAX, EFNA4, PRKCQ, CASK, USF1, ADCK5, CDKN1C, LHX1, UPB1, TBL2, PMPCA, PSMA7, ATF4, EVC2, OVOL2, ALOX5, GPD2, SUMO1, EOMES, CAMSAP1, COMT, PTAFR, TYROBP, HLA-DMB, NAGA, MKS1, CAV1, ATP1B3, SRY, CTSS, SLC2A9, RNF168, TACR1, G6PD, XAB2, EEF2K, SH3PXD2B, RAF1, COL2A1, PCYT1A, E2F2, AURKA, BRCA1, TFPI, BSND, AQP1, IFT80, MRPS9, ERCC8, CBFB, SLC27A1, PPP3CA, PARL, GRIA3, MRPL13, BET1L, COL6A1, NUP88, HP, CYLD, STAT1, HOXA7, KYNU, FGF2, KIDINS220, CST7, CYP51A1, DAXX, DEAF1, CYP1A1, TMEM129, IQGAP1, IGFBP3, ITGB1, RBM10, NUP62, EXT2, SRC, BMPR2, ZNF451, CCT3, MYO1C, SYNE2, MASP1, ELAVL4, PEX16, PPFIA1, SMARCA4, ATRX, KBTBD2, IRAK4, GNAQ, MTM1, AMOTL1, SHH, IFT52, PSMB8, NLGN4X, ARRB2, DYNC2H1, FFAR2, SUV39H2, PSMA4, SLC1A3, CD44, MMP21, SERPINF1, NTHL1, TIMM8B, AFF4, PPP2CA, GSTM3, RASGRP1, IFIH1, DOCK6, WWOX, TSC1, IQCB1, SLC23A2, ZC3H12A, BTK, SPTAN1, TWIST1, CLN8, SFRP2, ACVR1B, TMEM67, GZMB, DKC1, PTPRZ1, ALG14, NRP1, PRMT1, LGALS9, AKT1, IDUA, VPS13D, NSD1, DGAT2, NBN, WNK1, CREB3L1, WNT3, MMP26, DOCK10, CENPE, RCE1, PSMB5, MLX, P2RY11, PAK2, NEDD4, EIF2AK4, IL22, NPPA, LGALS8, RBBP4, DVL3, ATP1A1, SEMA3A, IRF3, MYO5A, LIF, BRCA2, RPL26, FANCL, CCDC40, MYH3, LTC4S, CRYGS, PLK1, DBT, ITGA3, XYLT1, QDPR, PMVK, HIF1A, TRAF3IP2, ARSK, GATA1, ABCB7, PIK3CA, DCTN1, SMURF2, RARB, FKBP10, CHMP1B, PML, ITGA2, AGL, GPC1, CSTB, ADAMTS1, RAB3A, OR5K1, NTNG1, MSH6, TPM3, G6PC1, GLI1, AIP, HMGCS1, UPF3B, RARG, SH3TC2, NUP37, KIF7, S100A9, NRGN, LAT, RPL30, NTRK1, FOXH1, MACF1, HLA-DRB4, NPR2, F5, LSM5, CUL3, SERPING1, LIPK, RYK, COG5, JUP, NUDT2, ALCAM, SUV39H1, KLHL12, SOS1, NR1H4, XRN1, IGF1, HLA-B, ATG12, RFC3, NFASC, MAP3K11, SLC37A4, CCNF, CACNG4, GAA, IFI27, FOXC1, ATXN1, CD47, HSP90AB1, CHST1, NT5C, KCNH2, EZH2, MAPK9, MIPEP, VWF, TIAM1, KCNMA1, IL5RA, FZD6, KCNK3, SF3B1, PIK3C2A, STAG3, JAM3, OPA1, CTBP1, SHMT2, NDUFB5, COX10, HSPBP1, INSL3, TP53INP1, ABCD3, MAPK8, CCNB1, NR1D1, KCNS1, PARK7, ALDOC, GCLM, PTGS1, PIP5K1A, KIF2B, HDAC8, KCNS2, CACNA1D, IRF4, ALS2, GPR132, ITPR2, ERBB4, PCSK4, PIK3CG, ANKRD27, NDUFV2, RPS6KB1, TACR3, TSLIG3B, MYC, RHBDF2, HMGB1, GANAB, ZFP36L2, PDE4B, ADAM17, FOXC2, RPS26, DBN1, ANXA1, WDFY3, TXN, VIL1, CSNK2B, MRPL21, THBD, CCBE1, CHRNG, LPIN1, VAV1, IL15, CD247, ATXN2, RUNX3, BMP7, PIGO, BLM, SLC9A1, FSCN3, BMP2, RAD23A, SMS, SPG7, SSNA1, ASTN2, CHST3, PLCB1, RIMS2, ATP6V1B2, COL8A2, TLR9, PRKCD, PQBP1, ARNT, LCP2, SLC25A23, COL6A2, GTSE1, SYNPO2, ABCA2, TERF2, MGMT, MPND, PEX26, COG8, HCCS, MAP3K5, MKRN3, EMG1, TSPYL5, FUT7, MYO1B, CNOT7, ALMS1, OXR1, IL23A, CDK5R2, PF4, GNRH1, BSG, SYT11, HDAC1, MED12, HSPB1, NDUFC1, TBC1D24, NDUFS3, PPP1R1B, ZBTB7B, GATA3, GPR65, MTMR2, TIA1, MTHFD1, PROK2, P4HA1, GSTM2, UQCRFS1, SGCE, RAP1A, COL12A1, PCCA, FARS2, FAT4, MAML1, ODC1, CASC3, PPP1CC, IGF2R, PSMD10, CDK5RAP3, VCP, NOX4, GALC, ANXA6, PFKFB3, SLC39A8, SHMT1, RAB38, PYCR1, MDFI, TGFA, FBXO21, RHOBTB2, NPC1, TBXA2R, IRAK1, TRIM37, KCNK4, RFC4, GOLGA8A, KCNJ10, PLAU, HLA-DRB3, TBK1, POLR3K, DPEP1, SV2B, SEMA5A, ERCC5, PRKAR1A, GADD45A, RUNX2, RAB13, TRIP11, WAS, LRP6, ZNF219, PLXNA1, MAFG, TCF12, PCDHB14, ASAH1, SPHK1, SLC17A5, DIABLO, SLC24A1, CDC20, MAP3K7, ABHD5, PSMD4, HUWE1, MYO5B, CPAMD8, STAC3, PHF2, WNT7A, ALG12, FPR1, MYH7, ACTN1, STX1A, GPR156, MTMR1, ARG2, HIRA, RANBP2, BCR, VPS35, OSM, FBXO38, SFTPB, SNCA, USP7, ZP3, NDFIP1, GDNF, MAF, FLT4, HCRTR2, GPC3, SLC22A4, RPL23A, MRPL11, SET, TMEM25, PHC2, IL10, KLF4, RYR3, VANGL2, SOD1, KRAS, STRN, TSPAN6, RPL37A, CDKN2C, DYNC2LI1, PANK2, TGFB3, CDCA8, TNFSF4, GAL3ST3, KIF21A, AGXT, MIF, LIMK1, SDC1, ABHD6, ARF6, ECE1, EPHA4, BAD, CDKL5, OTX2, ONECUT1, MFNG, NFIX, PCP4, TINF2, FXYD5, EVC, KCNK1, SERINC5, COG7, ARHGAP1, EFEMP2, SLC35D3, KIF9, HERC2, ATP6V1E1, COL1A2, HCK, COPG2, KRT17, TTN, GSN, DGKQ, CD14, DNM2, MYF5, BAG5, FCGR1A, GRIA2, UMOD, BCL11B, TP53, UBE2T, RGN, DOCK7, SLC3A1, ACY1, PPARA, EIF2B5, LRRC8A, FOXM1, PPP5C, ITGA1, B4GALT7, YTHDF3, SRP54, EFNA5, ADNP, IFNG, ZNF513, FBN1, TSPYL6, INPP5E, SULF2, HSPB3, MAPK3, STX16, C4A, AAAS, CENPH, FANCD2, FOXF1, CTSL, SLC10A7, IL6, PSMA5, CCL23, PLCG1, FES, C19orf12, DDX11, JAK2, VPS13B, WDR1, POLG2, FREM2, EGR3, SYN2, EIF5B, ERCC1, COASY, FOXK2, FOXB1, CYFIP1, GPR15, WSB1, PIK3CB, PSMC4, TRAF3, CTSF, RNGTT, CFB, SMARCB1, RHOA, SMARCE1, GNPTAB, POMP, PHGDH, SRGAP2, ALDH8A1, ULK1, LDLR, IL18R1, CPEB4, ALDH5A1, CEP57, KIF1C, OR4C13, PAK3, FRAS1, POMT2, CARD11, MFAP4, FKBP1B, ACACA, GRINA, RBL2, FANCA, PKLR, FUCA1, FBXW7, CHRNE, ATP7A, A4GNT, RPL18, GYG1, ACLY, EPB41L1, FBXO22, CCL3, JAK1, STAT4, EPS8, STAT3, RAPSN, TCOF1, MRC2, ATAD1, BRSK2, PTPRC, SI, EP400, GTF2H1, RFXAP, DGCR8, SURF1, LTBR, F11R, TNFSF13, CTNNBIP1, NEFL, TNRC6A, DDB1, GLP1R, SOCS1, RBM15, SYNE1, OPRD1, MTHFD1L, STAG2, PLXNA3, PSAP, PLS1, RSPRY1, RBPJ, MAPK13, SPP1, KHK, GAS6, CAMK2D, PIGW, GFM2, VEGFA, TRPS1, RHOT1, RPH3A, AP4M1, GSTZ1, RORA, DHODH, COG1, SLAMF8, LMX1B, SDHA, CDC42, ALDOB, SULT2B1, SMAD4, IDH1, TIMP2, ITGAD, NUMA1, COL5A1, SLC24A2, MEN1, RPS16, ERCC4, RDH5, MORC2, LPIN2, PHEX, APH1B, SAMHD1, F12, MSH4, LMNA, SOX8, EPHA8, RAB8A, ZIC2, PEX1, CERKL, PEX11B, MAB21L1, AMOT, SLC6A20, SATB2, MYOD1, VNN1, RET, SLC40A1, SLCO3A1, HDAC4, BMP5, RPS4Y2, SIRT6, DERL1, CDC50A, ETV6, TWSG1, LRP1, RAD21, FNBP4, YME1L1, GHRL, FAH, PAX7, RAB3GAP1, SMARCAL1, SPRN, CHST11, CD59, TRPC6, PRKCE, CHAT, AOAH, HOXB1, SNRPA, FDX1, XPR1, ROCK2, RTN2, NOS3, DACT1, NCOA4, EDN1, SIRT1, CCNT2, GRIN1, NAPA, ACD, GPR101, NDUFA9, PEX14, PLA2G2D, NSUN2, SLC18A2, ANAPC4, HSD17B4, AEBP1, BDNF, AGRN, PSMC3, SQLE, CALM3, GBA1, PER1, FAM111A, DYSF, SON, NDP, REEP1, DZIP1L, NF1, CCL19, CCDC6, DLG3, ABCA1, CDC14B, GOT2, GRK5, TLR3, TARBP2, NFIB, CLEC7A, ANGEL2, TFDP1, TBX3, ERC1, PAPOLG, DISC1, ITGAM, HMGB2, NDUFS8, S100A10, OXSM, THBS1, FASLG, ROCK1, POLR3A, KIF1B, SMC3, CLCF1, APP, TFAP2A, ATP2A2, MTMR8, GOT1, GFRA3, MUSK, PRX, DAPK3, SIRT2, NCF2, ELN, CPAP, GNB2, ALB, TNFSF15, PIK3C3, CACNA1A, UHRF1, TSG101, PLK4, TXK, PEX13, EIF5, RAC1, WASL, IKBKG, HESX1, CHEK2, SLC5A3, BUB1B, COX15, ATP6V0C, MRPL44, PDHB, SOX4, MLLT3, PDCD4, LRCH1, CHD2, ATP6V0E1, SPRY4, COL1A1, RPS2, CXCL11, COL4A1, XRCC2, EGFR, SRR, PRKCZ, PITX2, NCF1, FAP, CLASP1, DMPK, METTL3, BCL2, TCN1, HMGA2, SLC8A2, SNX5, FBXO43, TGIF1, SLC36A1, SCMH1, GLB1, HGD, AK2, DPM3, PSRC1, POLR2G, RPSA, INSIG2, RPL7A, COX7B, CDC6, CENPO, SPTBN4, PAFAH1B1, CPLX1, AHCY, HSPA1B, PPT1, PACSIN3, LPL, DPH1, OPN5, IFT140, SFTPD, KIF25, DYNC1H1, HGF, PTPRJ, GRIK2, MCTP2, NRAS, SPTBN1, BBS4, OR7C2, PPARG, PDGFA, CRTC1, ANKRD6, TMCO1, GDPD3, PDGFRB, GPC6, DALRD3, HP1BP3, BSN, MN1, PIN1, DLL1, SMO, PTEN, MSN, TDG, SIRT7, LGALS3, SLC2A1, CALR, KCNN3, FOSL1, AUTS2, SMYD2, CASP8, IL6R, VAC14, OSGEPL1, PYGL, ABCC9, WAC, BCL9L, ALG6, GDAP2, TMF1, NUP85, KLHL18, APOC1, DNAJA1, TCF3, ZAP70, TGFB1, DLX4, FBXL13, OPCML, PJA2, SPTB, CNKSR2, DUSP7, COL11A2, GMNN, SCAP, CKLF, PLTP, HAVCR2, HELLS, CELSR1, PLA2G4D, RTN4, PRKAR1B, F2R, SDHC, SMARCA1, GLA, PRKACA, PPP1CA, SH3BP1, PRKAA1, TF, ALKBH8, RAD51, SERPINE2, OR12D2, FIS1, ACVR1, IL6ST, MAP2K3, SNRPN, DNAH1, NR3C1, KISS1, GFPT1, SLC9A3, ASH2L, TOR1A, SMAD3, GALNT1, SKIL, IFNA16, ENPP2, GTF2H4, RPA3, DRD4, TBXAS1, PSMD5, RELN, IDE, POU2AF1, PNPLA2, TNPO3, PEX19, PSMC3IP, FOXJ2, FBXW8, ATIC, CDKN2A, POLR1D, MAP2, MMP9, MRAS, ABCA13, TGFBR2, PPP2R2A, IRF5, SLC18A1, SCN3A, IMMP2L, ACAD9, OR10S1, AXL, IFT74, HOXB7, PAPSS2, IL12A, SLC25A11, GBA2, RING1, THOC1, B4GALT2, CLCN5, NR2F2, SLC11A1, CDC25C, LMAN1, WT1, RRAGD, FGF6, CALB1, MAGEL2, SERGEF, BUB3, IGSF1, PCDH19, LYN, ENO3, PMS1, PRKAB2, MBD5, TNF, DHX37, HLA-DRA, CD36, RAB6A, SLC39A12, MCCC2, LTF, DAZAP2, DVL1, TBX15, SRD5A2, MEF2C, ADRA2A, MPPE1, PTRH2, ICAM1, SEMA4A, RAB18, OCRL, LBR, TOR1B, SCNN1B, HES5, PBX1, ARX, STX2, VILL, RPP21, PFKL, ADAM2, SLC45A3, KRT1, GSPT1, SLIT2, TLR4, GEMIN5, HMOX1, BAX, PGD, SLC39A4, ANTXR1, TCF20, SLC35B2, GATA4, SCN1B, HINT1, CAV3, HADHA, STIM1, CACNA1E, SEMA3E, PCSK1N, PIGG, SLC25A4, CEACAM1, NNT, RAB11B, COL9A2, ALG5, FGD2, RAC2, MBP, B4GALT3, GDF3, INVS, NR0B1, GATA2, GPC4, RBP1, CALM1, CDK4, TPH1, GATM, MYH6, CDC42BPA, MMP14, DYRK1A, OSGEP, ARHGEF2, OFD1, EXOSC3, PEX3, NIPBL, DUSP18, ZNF366, CCND3, FZD2, MYOZ1, PSMA2, MCOLN2, RPS19, KLRK1, AQP2, LTBP3, SCPEP1, NOTCH4, AIRE, FGD6, B2M, NSDHL, TUBG2, GNPAT, TPR, GSK3B, SCN5A, HSPA1L, PINX1, TNKS, KISS1R, BAZ1B, TRPV4, EIF4E2, HCLS1, XRCC4, FKBP4, ARHGEF7, STMN1, TMEM126B, VANGL1, CPT2, MTCH1, NCSTN, ERCC3, PDE4D, HIP1, NID1, PTPN11, CNTNAP1, ESR2, DRC2, PDGFB, MYO1G, CNOT1, METTL2A, PCNA, SRPRB, GALNT3, TNFRSF13B, IFT172, ITGB1BP1, TBL1XR1, AGTR2, PSMD8, SGCA, CDT1, PSMF1, SHF, HLA-G, DKK1, RBBP8, DMD, TACC1, DCC, C1R, ATP10D, SLC25A22, SLC39A14, TRIO, DNAJC3, GPX1, L1CAM, SP100, MEFV, GHSR, FGF1
